Gene lists read by software from the paper's tables and supplementary files (Rummagene). Names were converted to human gene symbols, whatever the organism studied; row order is not kept.

Genes (527): ABCB10, ABCB6, ABCD3, ABL1, ABR, ACKR3, ACTR1B, ADAT3, ADSS1, AFAP1, AK2, AK4, AKAP7, AKT1S1, ALDH18A1, ALDOA, ALKBH5, ANGPTL4, ANKRD30BL, ANKRD37, ANKZF1, APOLD1, ARLN, ARMC5, ARRDC2, ARSG, ATOSA, ATP5PO, ATP8B3, ATRN, AXL, B9D1, BACH1, BHLHE40, BMPR2, BNIP3L, BOLA2, BZW1, C11orf68, C8orf58, CA12, CA9, CAMK1D, CAPZB, CASP9, CCN4, CDC50B, CDC73, CDCA2, CDCP1, CENPX, CEP250, CFAP144, CHD1L, CHRDL2, CHSY1, CIC, CIRBP, CLK2, CLK3, CNOT4, CNOT8, COL27A1, COL5A1, COL6A2, COPS8, COQ8B, CORO1C, COX20, COX5A, CP, CPE, CREB3L1, CSRNP1, CTDSP1, CUTA, CXCR4, CYFIP1, CYSLTR2, CYTIP, DCAF1, DDIT4, DDX50, DEDD2, DHRS3, DIO1, DIPK2A, DMBX1, DMRTB1, DNAJB2, DNAJC30, DNM2, DOT1L, DPP9, DRC9, DST, DUSP6, DYNC2I1, DYNLRB1, DYNLT1, DYRK1A, ECE1, EDDM3A, EFNA3, EGFR, EGLN1, EGLN3, EHD2, EIF4A3, EIF4H, EIF5A, ELL, ELP3, EML1, EMSY, ENOSF1, ENPEP, EOLA1, ERCC1, ERO1A, ERRFI1, ESYT2, EYA2, FABP3, FAM13A, FAM156B, FAM161A, FAM162A, FAM193A, FAM50B, FAR1, FASTKD4, FBLN7, FBXO15, FBXO42, FBXO5, FEM1C, FEZ2, FGFRL1, FGGY, FIBCD1, FKBP2, FLNB, FLT1, FNTB, FOS, FOSL2, FOXL1, FRMPD4, FSTL3, FTSJ1, FZD7, GADD45B, GAPDH, GBE1, GCNT1, GDF9, GFRA2, GIPR, GJA1, GMPPA, GOLGA1, GPI, GPR137, GPR157, GPR68, GRAMD1B, GRPR, GRSF1, GSE1, GTF2IRD2, GTF2IRD2B, GUK1, GYPC, H3C14, HDAC3, HFM1, HGH1, HIC1, HILPDA, HINT2, HK1, HK2, HMGB2, HNRNPUL2, HRH1, HS6ST1, IBA57, IER3, IFT140, IFT25, IGFBP1, IGFBP3, IL1RAP, IMP3, ING1, INSIG1, INSIG2, INSR, INSYN2B, INTS13, IQCJ, IQSEC1, IRS2, ISCA1, ITGA5, ITGB5, JARID2, JUN, JUNB, JUND, KANK1, KAT6B, KAZN, KCMF1, KCNA5, KCNE4, KCNIP2, KCNJ6, KCNS1, KCTD11, KCTD9, KDM3A, KDM4A, KDM4B, KDM4C, KDM6B, KLF6, KLHL29, KLHL31, KPNB1, LARP4B, LDHA, LGALS3, LIMD1, LMNB1, LONP1, LOX, LRIG1, LRRC14B, LSM14A, LTBP1, MACO1, MAD1L1, MAFF, MALT1, MAML1, MAP2K7, MATCAP1, MCTP2, MDGA2, MEF2A, MEF2D, METRNL, MICAL2, MIDN, MIF, MIX23, MME, MNT, MROH1, MRPL45, MRPS18A, MSANTD3, MTCH2, MTCL1, MTFP1, MTHFD1L, MXI1, MYOF, MZF1, NAALADL2, NAB2, NAGS, NAMPT, NAP1L1, NARF, NCOA5, NDRG1, NDUFAF8, NEK6, NFATC1, NFE2L1, NFKB2, NIBAN2, NKX2-6, NOCT, NOG, NOL3, NOP53, NOTCH2, NPAS1, NR1D2, NR4A3, NSMAF, NSUN5, NTNG2, NUP58, OPA3, OSMR, OTUD5, OXSM, P4HA1, P4HB, PAG1, PAICS, PAIP2, PAM, PARK7, PARP2, PBRM1, PDE10A, PDGFRB, PDIA3, PDK1, PDLIM4, PDXK, PER1, PFKFB3, PFKFB4, PFKL, PFKP, PGK1, PGM1, PGRMC2, PHF20, PHPT1, PHRF1, PIEZO1, PKM, PKNOX1, PLEC, PLEKHG7, PLOD2, PMF1-BGLAP, PNPLA8, POFUT4, POLR2H, POM121, POM121C, PPAN, PPL, PPME1, PPP1R11, PPP1R3C, PPP1R3E, PPP2R1A, PPP2R2C, PPP2R5B, PPP4R3B, PRDM1, PRKAR1A, PRKCZ, PRMT2IP, PROC, PSMC4, PTCH1, PTGIS, PTPN18, PTPRB, PTPRF, PXN, PYGL, R3HCC1, RAB40C, RAB4B, RAB6A, RAI14, RAN, RAP2B, RASL11B, RASSF1, RAVER1, RBPJ, RBX1, RELL1, RHOU, RIC1, RIN1, RIN2, RIT1, RNASE12, RNF185, RNH1, RNMT, RORA, RPL14, RPL3, RPUSD4, RSBN1, RTL8A, RUNX1, RUVBL2, SAP30, SEC61B, SEH1L, SEMA4B, SEMA4D, SEPTIN9, SERPINE1, SERPINE3, SERTAD1, SFXN3, SH3PXD2A, SHH, SHLD2, SIAH2, SIN3A, SLC12A2, SLC16A3, SLC1A2, SLC25A26, SLC25A45, SLC25A51, SLC28A1, SLC2A3, SLC2A5, SLC37A3, SLC38A5, SLC6A6, SLC9A1, SLC9A9, SLCO4A1, SMAD3, SMARCC1, SMIM11, SMIM3, SNX12, SNX19, SNX33, SNX9, SPAG4, SPIDR, SPON2, SPOP, SRD5A3, SS18, STAT3, STC2, STK35, STX1B, STXBP6, SULF1, SUMF1, SYNPO, SYTL2, SYTL3, TAF4, TAGLN2, TARS1, TBC1D17, TBC1D22A, TBX3, TBX5, TCAF2, TEDC1, TFB1M, THAP8, THEM4, THOC6, TIAL1, TMBIM6, TMEM18, TMEM45A, TMEM94, TMEM95, TMSB10, TNFRSF12A, TNIP1, TNIP2, TNK2, TOM1, TOMM6, TPBG, TPI1, TRIM41, TRIM5, TRIM8, TRIO, TSKU, TUBB6, TXNDC17, UACA, UBB, UBE2O, UBE3C, UFSP2, UNK, UPRT, USP18, USP3, USP32, USP37, USP5, VAPB, VDAC1, VDAC2, VEGFA, VGLL4, VMAC, VRTN, WDFY2, WDR45B, WFDC3, WRNIP1, XRRA1, YY1, ZBTB17, ZBTB21, ZBTB25, ZDHHC5, ZGLP1, ZNF19, ZNF337, ZNF365, ZNF385A, ZNF395, ZNF407, ZNF414, ZNF547, ZNF565, ZNF596, ZNF613, ZNF653, ZNF790, ZNF84, ZP1
Column: ACEL-25-e70307-s003.xlsx-Annotated_Peaks-Nearest_Ensembl

Genes (528): ABCB10, ABCB6, ABCD3, ABL1, ABR, ACKR3, ACTR1B, ADAT3, ADSS1, AFAP1, AK2, AK4, AKAP7, AKT1S1, ALDH18A1, ALDOA, ALKBH5, ANGPTL4, ANKRD30BL, ANKRD37, ANKZF1, APOLD1, ARLN, ARMC5, ARRDC2, ARSG, ATOSA, ATP5PO, ATP8B3, ATRN, AXL, B9D1, BACH1, BHLHE40, BMPR2, BNIP3L, BOLA2, BOLA2-SMG1P6, BZW1, C11orf68, C8orf58, CA12, CA9, CAMK1D, CAPZB, CASP9, CCN4, CDC50B, CDC73, CDCA2, CDCP1, CENPX, CEP250, CFAP144, CHD1L, CHRDL2, CHSY1, CIC, CIRBP, CLK2, CLK3, CNOT4, CNOT8, COL27A1, COL5A1, COL6A2, COPS8, COQ8B, CORO1C, COX20, COX5A, CP, CPE, CREB3L1, CSRNP1, CTDSP1, CUTA, CXCR4, CYFIP1, CYSLTR2, CYTIP, DCAF1, DDIT4, DDX50, DEDD2, DHRS3, DIO1, DIPK2A, DMBX1, DMRTB1, DNAJB2, DNAJC30, DNM2, DOT1L, DPP9, DRC9, DST, DUSP6, DYNC2I1, DYNLRB1, DYNLT1, DYRK1A, ECE1, EDDM3A, EFNA3, EGFR, EGLN1, EGLN3, EHD2, EIF4A3, EIF4H, EIF5A, ELL, ELP3, EML1, EMSY, ENOSF1, ENPEP, EOLA1, ERCC1, ERO1A, ERRFI1, ESYT2, EYA2, FABP3, FAM13A, FAM156B, FAM161A, FAM162A, FAM193A, FAM50B, FAR1, FASTKD4, FBLN7, FBXO15, FBXO42, FBXO5, FEM1C, FEZ2, FGFRL1, FGGY, FIBCD1, FKBP2, FLNB, FLT1, FNTB, FOS, FOSL2, FOXL1, FRMPD4, FSTL3, FTSJ1, FZD7, GADD45B, GAPDH, GBE1, GCNT1, GDF9, GFRA2, GIPR, GJA1, GMPPA, GOLGA1, GPI, GPR137, GPR157, GPR68, GRAMD1B, GRPR, GRSF1, GSE1, GTF2IRD2, GTF2IRD2B, GUK1, GYPC, H3C14, HDAC3, HFM1, HGH1, HIC1, HILPDA, HINT2, HK1, HK2, HMGB2, HNRNPUL2, HRH1, HS6ST1, IBA57, IER3, IFT140, IFT25, IGFBP1, IGFBP3, IL1RAP, IMP3, ING1, INSIG1, INSIG2, INSR, INSYN2B, INTS13, IQCJ, IQSEC1, IRS2, ISCA1, ITGA5, ITGB5, JARID2, JUN, JUNB, JUND, KANK1, KAT6B, KAZN, KCMF1, KCNA5, KCNE4, KCNIP2, KCNJ6, KCNS1, KCTD11, KCTD9, KDM3A, KDM4A, KDM4B, KDM4C, KDM6B, KLF6, KLHL29, KLHL31, KPNB1, LARP4B, LDHA, LGALS3, LIMD1, LMNB1, LONP1, LOX, LRIG1, LRRC14B, LSM14A, LTBP1, MACO1, MAD1L1, MAFF, MALT1, MAML1, MAP2K7, MATCAP1, MCTP2, MDGA2, MEF2A, MEF2D, METRNL, MICAL2, MIDN, MIF, MIX23, MME, MNT, MROH1, MRPL45, MRPS18A, MSANTD3, MTCH2, MTCL1, MTFP1, MTHFD1L, MXI1, MYOF, MZF1, NAALADL2, NAB2, NAGS, NAMPT, NAP1L1, NARF, NCOA5, NDRG1, NDUFAF8, NEK6, NFATC1, NFE2L1, NFKB2, NIBAN2, NKX2-6, NOCT, NOG, NOL3, NOP53, NOTCH2, NPAS1, NR1D2, NR4A3, NSMAF, NSUN5, NTNG2, NUP58, OPA3, OSMR, OTUD5, OXSM, P4HA1, P4HB, PAG1, PAICS, PAIP2, PAM, PARK7, PARP2, PBRM1, PDE10A, PDGFRB, PDIA3, PDK1, PDLIM4, PDXK, PER1, PFKFB3, PFKFB4, PFKL, PFKP, PGK1, PGM1, PGRMC2, PHF20, PHPT1, PHRF1, PIEZO1, PKM, PKNOX1, PLEC, PLEKHG7, PLOD2, PMF1-BGLAP, PNPLA8, POFUT4, POLR2H, POM121, POM121C, PPAN, PPL, PPME1, PPP1R11, PPP1R3C, PPP1R3E, PPP2R1A, PPP2R2C, PPP2R5B, PPP4R3B, PRDM1, PRKAR1A, PRKCZ, PRMT2IP, PROC, PSMC4, PTCH1, PTGIS, PTPN18, PTPRB, PTPRF, PXN, PYGL, R3HCC1, RAB40C, RAB4B, RAB6A, RAI14, RAN, RAP2B, RASL11B, RASSF1, RAVER1, RBPJ, RBX1, RELL1, RHOU, RIC1, RIN1, RIN2, RIT1, RNASE12, RNF185, RNH1, RNMT, RORA, RPL14, RPL3, RPUSD4, RSBN1, RTL8A, RUNX1, RUVBL2, SAP30, SEC61B, SEH1L, SEMA4B, SEMA4D, SEPTIN9, SERPINE1, SERPINE3, SERTAD1, SFXN3, SH3PXD2A, SHH, SHLD2, SIAH2, SIN3A, SLC12A2, SLC16A3, SLC1A2, SLC25A26, SLC25A45, SLC25A51, SLC28A1, SLC2A3, SLC2A5, SLC37A3, SLC38A5, SLC6A6, SLC9A1, SLC9A9, SLCO4A1, SMAD3, SMARCC1, SMIM11, SMIM3, SNX12, SNX19, SNX33, SNX9, SPAG4, SPIDR, SPON2, SPOP, SRD5A3, SS18, STAT3, STC2, STK35, STX1B, STXBP6, SULF1, SUMF1, SYNPO, SYTL2, SYTL3, TAF4, TAGLN2, TARS1, TBC1D17, TBC1D22A, TBX3, TBX5, TCAF2, TEDC1, TFB1M, THAP8, THEM4, THOC6, TIAL1, TMBIM6, TMEM18, TMEM45A, TMEM94, TMEM95, TMSB10, TNFRSF12A, TNIP1, TNIP2, TNK2, TOM1, TOMM6, TPBG, TPI1, TRIM41, TRIM5, TRIM8, TRIO, TSKU, TUBB6, TXNDC17, UACA, UBB, UBE2O, UBE3C, UFSP2, UNK, UPRT, USP18, USP3, USP32, USP37, USP5, VAPB, VDAC1, VDAC2, VEGFA, VGLL4, VMAC, VRTN, WDFY2, WDR45B, WFDC3, WRNIP1, XRRA1, YY1, ZBTB17, ZBTB21, ZBTB25, ZDHHC5, ZGLP1, ZNF19, ZNF337, ZNF365, ZNF385A, ZNF395, ZNF407, ZNF414, ZNF547, ZNF565, ZNF596, ZNF613, ZNF653, ZNF790, ZNF84, ZP1
Column: ACEL-25-e70307-s003.xlsx-Annotated_Peaks-Gene_Name

Paper: PMC12741039
